Source: Rummagene, which extracts columns of genes from supplementary tables. Genes are given as human symbols even where the study used another organism, and not in the table's order.

Genes (485): ABCA8, ABCA9, ABCC9, ABHD18, ABHD8, ACAT1, ACHE, ACOT11, ACOT13, ACOX2, ACSS2, ACSS3, ADAM23, ADAMTS20, ADAMTSL2, ADAMTSL3, ADAMTSL4, ADSL, AGA, AGL, AGRN, AKAP6, ALDH1A1, ALDH5A1, AMIGO2, AMOT, ANGPTL1, ANK1, ANKH, ANKMY2, ANKRD34A, ANKRD46, APOO, AQP4, ARHGEF6, ARMCX3, ARMCX6, ARSK, ARVCF, ASB10, ASB12, ASB15, ASB18, ASPA, ASPN, ATL2, ATP1B4, ATP2B3, ATP5F1D, ATP5MC3, ATP5PF, ATP8A1, ATPAF1, AUH, AURKB, AXIN2, BARX2, BCAM, BDH2, BHLHE41, BMP5, BTNL9, CACNA1S, CACNG1, CALHM5, CALM3, CAND2, CAPN3, CARF, CARNMT1, CASD1, CASQ2, CAVIN2, CBR4, CCDC14, CCDC191, CCDC28A, CCDC91, CCNG1, CDCA7L, CDK5RAP2, CDKN2C, CELSR2, CHD6, CHP2, CHPT1, CIAO3, CILP, CIT, CKMT2, CLASP2, CLCN4, CLEC3B, CLSPN, CLYBL, CMBL, CNTFR, CNTROB, COL6A6, COLGALT2, COQ5, COQ6, COQ7, COX10, COX5B, COX7A2, COXFA4L2, CPE, CPED1, CRADD, CRHR2, CRYZ, CXCL12, CYB5A, CYB5R1, CYP27A1, DACH1, DAGLA, DAPK2, DBI, DDIT4L, DDO, DFFA, DHCR24, DHRS3, DHTKD1, DIS3L, DKK2, DKK3, DMAC2L, DNAH11, DNAJB5, DNAJC15, DNAJC19, DNASE1L3, DOK5, DOP1A, DPF3, DPP4, DUSP10, DUSP19, DUSP22, DYRK1B, E2F6, ECHDC2, ECHDC3, ECM2, EEPD1, EFCAB7, EFHD1, EGFLAM, EGR1, EGR3, EHHADH, EMCN, EML1, ENDOV, ENPP2, EPDR1, EPHX1, EPHX2, ESR1, ESRRG, ETFB, ETFRF1, EYA1, FADS2, FAM13C, FAM151B, FAM184B, FBXW7, FH, FHL3, FHL5, FHOD3, FILIP1L, FITM1, FITM2, FMC1, FMO1, FN3K, FOSB, FSD2, FXR1, FZD10, GALM, GALNT5, GBE1, GFM2, GHR, GLT8D1, GPC3, GPR155, GPT, GRB14, GRHPR, GRIA4, GSTK1, GTPBP10, GTPBP8, GULP1, HADH, HDAC9, HDDC3, HDHD3, HES1, HIBCH, HIGD1A, HIKESHI, HJV, HLF, HMCN1, HOMER2, HPN, HR, HRC, HS3ST5, HSPB3, HYCC2, IDH3A, IFI44L, IFT140, IFT46, IFT81, IGFBP5, IGSF1, IKZF2, IMMP1L, INKA2, INPP5J, IRS1, ISLR, ITGA11, ITGA2B, ITGA8, ITGAE, ITGB1BP2, ITM2A, ITM2B, ITPR2, JADE1, KBTBD3, KCNH2, KGD4, KIF23, KLC4, KLHDC8B, KLHL13, KLHL23, KLHL31, KLHL34, KRT10, KY, LANCL1, LBX1, LDB3, LDHD, LEPR, LGALS1, LGALSL, LGI1, LGR4, LIAS, LMOD1, LRP11, LRRC20, LRRC39, LRRC3B, LRRN1, LSMEM2, LTBP4, LUM, LYPLAL1, LYRM7, MAGEH1, MAMDC2, MAMSTR, MANBA, MAP2K6, MASP1, MATN2, MB21D2, MCCC1, MCEE, MCRIP2, MDH1, MDH2, ME3, METTL21C, MFAP5, MGMT, MGST3, MICU3, MMP15, MOCS2, MPC2, MPP7, MRPL13, MRPL39, MRPL48, MRPS11, MRPS28, MSRB2, MSRB3, MTERF2, MTFP1, MTUS1, MYADML2, MYBPC1, MYH11, MYH7B, MYL3, MYL9, MYLK, MYLK2, MYOM1, MYORG, MYPN, NCALD, NCEH1, NDUFA13, NDUFA5, NDUFA6, NDUFA8, NDUFA9, NDUFAB1, NDUFAF2, NDUFAF5, NDUFB10, NDUFB2, NDUFB3, NDUFB4, NDUFB6, NDUFC2, NDUFS1, NDUFS3, NDUFS4, NDUFS5, NDUFS8, NDUFV2, NEB, NEU3, NEURL1, NEURL2, NICN1, NKIRAS1, NMNAT1, NOVA1, NPR2, NPY1R, NR3C2, NR4A1, NREP, NT5C1A, NTPCR, NTRK2, NUDT2, NUDT7, OBSL1, ODF2L, OGN, OLFML2B, OMA1, OSBPL1A, OSGEPL1, OXCT1, P2RX6, P3H2, PARK7, PATJ, PBK, PCYOX1, PDCD1LG2, PDE4A, PDE7B, PDGFD, PDGFRL, PDSS2, PECR, PEG3, PERM1, PFDN1, PFKFB1, PGM5, PHLDB2, PHYH, PI16, PKIA, PLBD1, PLCB4, PLCD4, PLCE1, PLEKHA5, PLEKHN1, PLGRKT, PLPP7, PLXDC1, PNISR, PNKD, PODXL2, POLL, POLQ, PPA2, PPARA, PPARGC1A, PPARGC1B, PPIF, PPM1J, PPM1L, PPP1R9A, PPTC7, PRKACA, PRKDC, PRKRA, PRTFDC1, PTGES3L, PTN, PTP4A3, PTPN3, PTPRD, QRSL1, RAB3A, RALGPS1, RAPGEF4, RASL12, RASSF3, RAVER2, RBFOX2, RCAN2, REEP1, RERG, RERGL, RET, RFTN2, RGCC, RGN, RGS5, RMDN1, RNF150, RNF207, ROS1, RPGRIP1L, RPL3L, RPS6KA2, RTN2, RTN4IP1, RUNX1T1, RUSC2, S100A1, SBK2, SCRN2, SDHB, SDHC, SEC14L5, SEC31B, SEL1L3, SELENOP, SEMA3C, SEMA6C, SERINC2, SESN1, SFRP4, SFXN4, SFXN5, SGCA, SGCE, SGO2, SH3BGR, SHROOM4, SIAE, SIRT3, SIRT5, SKA2, SLC25A23, SLC25A36, SLC25A4, SLC25A40, SLC25A42, SLC2A12, SLC2A4, SLC35F1, SLC38A3, SLC46A3, SLC47A1, SLC4A4
Column: 41597_2026_7824_MOESM3_ESM.xlsx-16h-Unnamed_3

Genes (77): ACKR4, ACP5, ACVR1B, ADAM33, ADAMTS8, ADORA1, ADRB2, ALAS2, ALDH1A3, ARC, ARHGAP6, BANK1, BMP1, CCNQ, CD40, CDH11, CHEK2, CLEC11A, CPAP, CRYL1, CTHRC1, CYP26B1, DACT1, DLGAP5, DLL1, DOK4, ECT2, ENTPD4, ENTREP3, ESM1, FAM20A, FANCD2, FLVCR2, GDAP1, GDPD5, GIMAP4, GPCPD1, GPD2, GPM6B, GPX7, HHATL, IQSEC2, ITGA4, KCNQ1, KIF2C, KLHDC1, MAP3K7CL, MARCO, MZF1, NCK2, NES, NUF2, OSBPL6, P2RY12, PARP8, PASK, PCK1, PCSK6, PIK3AP1, PITPNM3, PLAGL1, POLM, POMGNT2, POPDC1, PTK7, RAB40B, RCN3, RGS10, RNPEP, SERPINE2, SH2B2, SKA3, SLC2A13, SLC2A8, SLC30A3, SLC49A3, SLC8A1
Column: 41597_2026_7824_MOESM3_ESM.xlsx-16h-Unnamed_5

Genes (379): ABCC1, ACTC1, ACVR1, ADAMTS10, ADAMTS12, ADH5, ADI1, ADK, AFAP1L1, ALOX15, ANGPTL2, ANLN, APBB1, APLP1, ARHGEF26, ARL13B, ARL6IP5, ARX, ASB14, ASB16, ASB2, ASF1B, ASPH, ASPM, ATOSA, ATP23, ATP2A3, ATXN7L1, BACH2, BARD1, BBS9, BEST3, BIRC5, BMP6, BPGM, BPNT1, BRCA1, BUB1, C1QTNF2, C1QTNF6, C1QTNF7, C2CD5, CACNB1, CADPS2, CAMK2A, CAPN6, CAPNS1, CARNS1, CASQ1, CASTOR1, CAV1, CAV2, CAV3, CC2D2A, CCDC141, CCDC34, CCDC62, CCDC77, CCDC80, CCM2L, CCNB1, CCND3, CCS, CD109, CD81, CDC42EP2, CDCA3, CDCA8, CDH13, CDH23, CDIP1, CDK1, CDKN1C, CDKN3, CENPA, CENPE, CENPF, CENPI, CENPK, CENPT, CEP162, CEP55, CERCAM, CGRRF1, CHAC1, CHODL, CHST10, CHST7, CIITA, CIP2A, CISH, CKAP2, CKAP2L, CLASP1, CLCN1, CLK1, CMPK2, CNNM3, CNRIP1, CNST, CNTLN, COL14A1, COL1A1, COL3A1, COL4A5, COL5A2, COLEC12, CPPED1, CPQ, CROCC, CSAD, CST3, CTDNEP1, CTTNBP2, CYP39A1, D2HGDH, DBP, DDAH2, DDX11, DEAF1, DENND2A, DENND6B, DEPDC1B, DGKE, DGKZ, DGUOK, DHRS11, DHRS7C, DHX35, DIAPH3, DMPK, DNAJA4, DNASE1L1, DNM1, DNMBP, DOK7, DPYD, DSN1, DUSP14, DYNLT3, EGF, EIF4E3, ENO3, ENPP1, EPB41L3, EPB41L4A, ERAL1, ERMARD, ERO1B, ESPL1, ETV5, EVC, EVL, EXOC4, FABP4, FADS1, FAM135A, FAM161B, FAP, FBP2, FBXL7, FKBP7, FKBP9, FMO4, FNDC1, FOCAD, FOS, FOXM1, FOXO6, FOXRED2, FRAS1, FRYL, FSD1L, FUNDC1, FUZ, FXN, FZD6, GBA2, GEMIN8, GGCX, GINS1, GJC1, GLB1L, GNB5, GNPDA2, GPD1, GPI, GPSM2, GRAMD1A, GRB10, GUCY1A1, GUF1, GYS1, HACD1, HCN2, HDAC11, HFE, HIC1, HID1, HINT3, HMMR, HRAS, IDUA, IFI44, IFT122, IGF1, INTS6L, INVS, IRS2, ITFG1, ITGBL1, JARID2, KAT6B, KCNC1, KCNC4, KIF11, KIF15, KIF20A, KIF20B, KIF22, KIF24, KIF4A, KIFC1, KIZ, KLF11, KLHL17, KLHL29, KLHL33, KMT5C, KNTC1, LAMB1, LAPTM4A, LIG4, LIN9, LNPK, LPIN3, LRRC14B, LRRC17, LRRCC1, LRRN3, LSM14B, MACROD1, MAFA, MAGED1, MAN2C1, MAP3K10, MARF1, MASP2, MASTL, MBD4, MCM10, MDK, MEAK7, MEIS1, MELK, MEST, MFAP2, MLLT3, MMP24, MMP28, MPDZ, MPPE1, MRPL40, MRPS31, MRTFA, MSH2, MSS51, MTIF2, MYBL2, MYBPC2, MYBPH, MYH3, MYL1, MYO6, MYOC, MYOD1, NAV2, NCAPG, NCAPG2, NCAPH, NDC80, NDUFAF6, NFATC2, NID2, NMRAL1, NMRK2, NPR3, NQO2, NRIP1, NRP1, NUDT12, NUDT18, NXPE3, OGT, OLFML2A, ORC5, OSR2, OTUD1, PADI2, PAPLN, PAPSS2, PARP16, PCDH17, PDLIM7, PER2, PFKFB2, PFKM, PGAM2, PGK1, PGM1, PGP, PHKA1, PHKG1, PIK3IP1, PIMREG, PITPNM2, PLA2G4B, PLAC9, PLEKHA2, PLIN1, PLK1, PLK4, PLSCR4, PLTP, PLXDC2, PLXND1, POC5, POPDC3, POT1, PPIC, PPIP5K2, PPP1R12A, PPP1R1A, PRC1, PRKAB2, PRKAG3, PRKAR2B, PRSS12, PTPRS, QPCT, QTGAL, RABEP2, RACGAP1, RAD51AP1, RADIL, RAMP1, RDH14, REXO5, RFX2, RGS4, RHOBTB3, RIDA, RNF157, RPGR, RRAGD, RXRG, SACS, SAP30, SATB1, SDCCAG8, SEMA7A, SENP8, SESN3, SH3BP4, SH3GLB2, SH3KBP1, SHCBP1, SHISA4, SKP2, SLC16A3, SLC16A7, SLC18B1, SLC22A17, SLC29A1, SLC37A4, SLC39A13, SLC40A1, SLC41A3, ZFTRAF1
Column: 41597_2026_7824_MOESM3_ESM.xlsx-16h-Unnamed_6

Genes (62): AACS, ABRA, ADGRD1, AGFG2, AIG1, ALDH1A2, ALKBH8, ANO5, ARL4A, ASS1, BDH1, BMPR1B, CH25H, CHL1, CLIC5, COL8A1, CSF3, CSRP3, CTIF, DDAH1, DIAPH1, E2F3, EIF4EBP1, FLOT1, FPGS, FRRS1, FZD4, G3BP2, GPAT4, GPATCH11, GRAMD1B, GRK3, HPGD, HSD17B12, HTATIP2, KBTBD8, KPNA4, LIN37, LRRC2, MAP3K20, MAPK14, ME2, MINDY1, MITF, MOCS1, NOS2, PBDC1, PIR, PLA2G7, PLD3, PLIN5, POR, PPP1R14C, PPP1R3C, PTGER2, RAMP3, RNFT1, SLC19A1, SLC1A3, SLC1A4, SLC25A13, SLC4A7
Column: 41597_2026_7824_MOESM3_ESM.xlsx-16h-Unnamed_7

Genes (582): AATF, ABHD17C, ABHD2, ACLY, ACSL4, ACSL5, ACTN1, ACTR2, ACTR3, ADAM8, ADAMTS1, ADAMTS4, ADAMTS7, ADAMTS9, ADM, ADPGK, AEBP1, AEN, AGO2, AIF1, AKNA, ALOX5AP, ALYREF, AMD1, AMPD3, ANGPT2, ANKRD1, ANO6, ANPEP, AP2A2, AP5B1, APBB1IP, APRT, AQP9, ARF6, ARFGAP3, ARG1, ARHGAP22, ARHGAP23, ARHGAP25, ARHGAP30, ARHGAP4, ARHGAP45, ARHGDIA, ARHGDIB, ARID3A, ARID5A, ARPC1B, ARPC2, ARPC3, ARPC5, ARRB2, ASB5, ATF6B, ATL3, ATOH8, ATOSB, ATP11A, ATP13A3, ATP1A1, ATP2B1, ATXN7L3, B3GALNT1, B3GALT6, B4GALT1, B4GALT5, BACH1, BAHD1, BAZ1A, BCAR1, BCAT1, BCL2A1, BCL3, BEND3, BID, BIRC3, BMP2K, BNC2, BRIX1, BTK, BYSL, C2, CABLES2, CAD, CALR, CANX, CAP1, CAPG, CARHSP1, CASP3, CAVIN4, CBLB, CD14, CD163, CD180, CD200R1, CD24, CD44, CD53, CD68, CD84, CDK6, CDK9, CDKN1A, CDR2, CEBPB, CEBPD, CELF1, CEMIP, CEMIP2, CEP76, CERS6, CFL1, CFP, CHCHD4, CHFR, CHKA, CHRND, CHST11, CIC, CLEC7A, CLPTM1L, CLU, CMTM7, CNDP2, CNPPD1, COL12A1, COL18A1, COLGALT1, CORO1A, CPNE8, CRELD2, CSF1, CSF1R, CSF2RB, CSF3R, CSK, CSNK1A1, CSTB, CTDP1, CTPS1, CTRC, CTSB, CTSS, CTSZ, CTTN, CXCL10, CYB561D2, CYBA, CYBC1, CYP1B1, CYTH4, CYTIP, DAB2, DAPK3, DCAF15, DDX21, DDX27, DDX31, DDX39A, DDX3X, DDX54, DDX56, DENND2C, DHRS9, DHX33, DHX37, DOCK8, DOK2, DRAM1, DUSP2, DUSP5, E2F4, EAF1, EARS2, EDEM1, EHD4, EIF3A, EIF4A1, EIF4G2, EIF6, ELF4, EMILIN2, EMP1, EMP3, EPS8, ERI1, ERO1A, ETS2, ETV6, EVI2B, EXOSC3, EXOSC6, EZR, F13A1, FAAP20, FADS3, FAM13A, FBL, FBXO32, FCER1G, FERMT3, FES, FGD2, FGD3, FGR, FJX1, FKBP5, FLNC, FLOT2, FMNL1, FNDC3B, FNIP2, FOSL1, FOSL2, FOXO1, FOXP4, FSTL3, FTSJ3, FURIN, FYB1, G6PD, GADD45A, GADD45G, GALE, GALK1, GALNT15, GAR1, GFAP, GFPT2, GLIPR1, GLIPR2, GLIS3, GMEB1, GMFG, GNA15, GNAI3, GNL3, GPATCH4, GPNMB, GPR4, GPRC5A, GPRC5C, GPSM3, GRWD1, GSR, GTF3C4, GTPBP4, HAS1, HCK, HCLS1, HGH1, HGS, HIF1A, HK1, HK2, HK3, HNRNPA1, HNRNPF, HPSE, HSP90B1, HSPA5, HSPB8, HYOU1, ICAM1, ID2, IER5L, IFI30, IFNGR2, IGF1R, IGF2BP2, IGSF6, IKBKE, IKZF1, IL10RA, IL13RA1, IL17RA, IL1R1, IL1R2, IL1RAP, IL4R, IL6, IL6R, ING5, INHBB, INO80, INPP5D, IP6K3, IPMK, IRAK4, IRF5, ISG20L2, ITGA3, ITGA5, ITGAL, ITGAM, ITGB2, ITGB7, ITPK1, ITPKC, ITPRIPL2, JAK2, JAK3, JPT2, KCNAB2, KIF21B, KLF5, KLF6, KLHL40, KPNA2, KRI1, LAPTM5, LASP1, LAT2, LCLAT1, LCP1, LCP2, LENG9, LFNG, LGALS3, LGMN, LHFPL2, LIF, LITAF, LNX2, LONRF3, LOX, LOXL4, LRRC25, LRRC59, LTBR, LYAR, LYN, MAFF, MAFG, MANF, MAP1A, MAP4K1, MCMBP, MCUB, MED15, METRNL, METTL1, MEX3D, MICALL2, MID1IP1, MIDN, MINPP1, MMP14, MMP19, MMP9, MOB1A, MOV10, MPHOSPH10, MRC1, MRTO4, MSN, MSR1, MTA2, MTHFD1L, MYBBP1A, MYC, MYD88, MYF6, MYO1F, MYO1G, NABP1, NACC1, NAT10, NCF4, NCKAP1L, NCLN, NEK6, NFE2, NFIL3, NFKBIE, NFKBIZ, NIP7, NLE1, NLRP3, NME1, NOB1, NOG, NOL10, NOL6, NOL9, NOLC1, NOP14, NOP2, NOP58, NOP9, NPC1, NPLOC4, NPM3, NRAS, NRG1, NUCLEOLIN, NUFIP2, NUP188, NUP50, NUP93, NXT1, OLR1, ORAI2, ORAI3, OSER1, OSM, OSMR, OTULIN, OTULINL, P2RY6, P4HB, PABPC1, PCGF6, PDCD11, PDCD6, PDE4B, PDGFRA, PDIA3, PDIA4, PDIA6, PDPN, PELO, PES1, PGS1, PHC2, PHLDB3, PIK3CG, PIK3R5, PITPNB, PLAA, PLAUR, PLCB2, PLCB3, PLCG2, PLEK, PLK3, PLOD3, PLVAP, PMAIP1, PNO1, POLR1A, POLR1B, POLR3E, PPAN, PPP1R15A, PPP1R18, PPP4R1, PPRC1, PRAM1, PRMT5, PROCR, PRRC1, PSME3, PSTPIP1, PTAFR, PTGIR, PTGS2, PTK2B, PTPN1, PTPN18, PTPN2, PTPN6, PTPN7, PTPN9, PTPRC, PTPRE, PTPRJ, PTPRO, PTX3, PUS1, PUS3, PUS7, PUS7L, PYCARD, QTRT1, RAB11FIP5, RAB31, RAB35, RAB8B, RAC2, RANBP1, RANGAP1, RAP1B, RASA3, RASD1, RASGRP4, RASSF5, RBM14, RBM19, RBM47, RBPJ, RCAN1, RCC2, RDH10, RELB, RGS14, RGS16, RGS18, RGS19, RHBDD1, RHBDF2, RIN3, RIOK1, RIPK3, RND1, RNF19B, RNH1, RP2, RPF2, RPS6KA1, RRAD, RRBP1, RRP1, RRP12, RRP8, RRP9, RRS1, RUNX1, S100A11, S100A4, S100A6, S100A8, SACK1G, SACK1H, SAMD4B, SAMHD1, SASH3, SBNO2, SDC1, SEC23B, SEC24A, SEC61A1, SELL, SELP, SEMA3F, SEMA4A, SEMA6B, SERPINB10, SERPINB8, SERPINE1, SESN2, SF3B3, SFRP2, SFXN1, SGMS2, SGPL1, SH3BP2, SH3PXD2B, SHC1, SHISA5, SHKBP1, SHMT2, SIRT7, SKAP2, SLC10A3, SLC11A1, SLC12A9, SLC15A3, SLC15A4, SLC17A9, SLC1A5, SLC20A1, SLC25A24, SLC25A5, SLC27A4, SLC35G1, SLC36A1, SLC37A2, SLC38A7, SLC39A1, SLC39A6, SLC39A7, SLC3A2, SLC41A2, SLC43A3, SLC5A6, SLC61A1, SLC6A6, SLC7A1, SLC7A11, SLC7A7
Column: 41597_2026_7824_MOESM3_ESM.xlsx-16h-Unnamed_9

Genes (343): ABCE1, ABHD17B, ACAP2, ADA, ADAM12, ADAM15, ADAM9, ADAMTS15, ADAP1, ADCY7, AGPS, AKIRIN1, ALCAM, ANGPT4, ANKRD2, ANKRD33B, ANTXR2, ANXA7, AP1AR, AP1B1, AP1M1, ARAP1, ARHGAP26, ARHGAP27, ARHGAP35, ASCC2, ASNS, ATE1, ATF1, ATF3, ATF4, ATF6, ATG7, ATIC, ATP6V1B2, ATP8B1, B4GALT3, BAG4, BAIAP2, BCL6, BCR, BMAL1, BRAP, BRPF3, BTAF1, C3, CACUL1, CASTOR2, CBL, CCDC25, CCDC6, CCDC88A, CCDC93, CCR5, CCT3, CCT4, CCT6A, CD63, CD82, CDC73, CDS2, CDV3, CEP85L, CHD1, CHID1, CHRNA1, CHST1, CHUK, CIAPIN1, CLOCK, CMIP, CMTR2, CNKSR1, CNN2, CNPY3, CSGALNACT2, CSRNP1, CX3CR1, DCAF17, DCUN1D2, DDX59, DGAT2, DNAH17, DNAJC3, DNTTIP2, DOHH, DONSON, DPH1, DYSF, E2F8, ECE1, EDNRB, EFEMP2, EIF1AD, EIF2B3, EIF2S1, EIF3B, ELAVL1, EMB, ENC1, ERBB2, ERBB3, ETF1, EWSR1, EXO5, F2RL2, F5, FADD, FAM199X, FBLIM1, FBLN1, FBXL18, FBXO31, FBXO4, FCHSD1, FGL2, FLNB, FLRT2, FN1, GALC, GCH1, GCLC, GEMIN6, GFOD2, GJA1, GJA5, GLUL, GMDS, GNL1, GOLM1, GPAT3, GPX2, GRK5, GSS, GTF2A1, GTF3A, GUCD1, H6PD, HAUS6, HEBP1, HNRNPA3, HOGA1, HOOK2, HSDL1, HSPA4, HSPA8, HSPB1, HSPH1, HTRA1, HYAL2, IER3, IER5, IFFO1, IGF2R, IGSF8, IL18, IL6ST, IMP4, INHBA, INSIG1, IPO5, IPO7, IRF8, ITGA7, ITGB1, JADE2, JMJD6, KCNQ5, KCTD20, KCTD9, KDM1A, KDSR, KHDRBS3, KIF3C, KIT, KLF16, KLHL18, KLHL2, KLHL8, KPNA6, KPNB1, LAMC2, LARP1, LDLR, LIMD1, LINS1, LLGL2, LMBRD2, LMCD1, LOXL1, LPCAT2, LRFN4, LRRC58, LRRC8A, LSP1, LTO1, MAF, MAN1A2, MAP1B, MAPK1IP1L, MAPKAPK3, MDC1, MEAF6, MFSD12, MGAT2, MICALL1, MOB3A, MOB3C, MORC2, MSL1, MTHFD2, MTPN, MYO5A, MYOG, NAA25, NAB2, NANS, NAP1L1, NBEAL2, NCAM1, NFKBID, NFX1, NIFK, NINJ1, NIPA2, NKRF, NOC3L, NOL3, NOL8, NOS3, NPAS2, NQO1, NR4A3, NRCAM, NSUN2, NUP160, NUP205, NUP35, NUP43, NUP62, OGFOD1, OGFRL1, OLFM1, PAFAH1B2, PAFAH1B3, PAK1IP1, PAK2, PAQR8, PCSK5, PCYT1A, PDE12, PDK3, PDP2, PEAK1, PEX5, PFKL, PFKP, PGAM5, PHLDA1, PID1, PIEZO1, PIGA, PIK3R1, PINX1, PISD, PKIG, PLA2G4A, PLCB1, PLIN2, PLOD2, PLP2, PLPP1, PLPPR2, PMEPA1, POLG, POLG2, POLR1E, POLR3B, PPM1G, PPP2R1B, PRMT3, PSMD11, PSMD3, PSMD8, PSME4, PTGES3, PTGFR, PTGS1, PTP4A1, PTPN12, PTPN23, PTPRF, PTRH1, PUM3, PWP1, PYGL, RAD17, RAD23B, RARA, RARRES2, RASSF1, RBM15B, RBM28, RCL1, REL, RELT, REST, RGS1, RHBDD2, RHOU, RIN2, RIOX1, RMP64, RNF38, RNF4, ROBO4, RORA, RPS6KC1, RRP15, SAMD9, SAT1, SCAMP4, SCN3B, SDAD1, SEMA4B, SERPING1, SERTAD1, SFRP1, SHISA2, SHQ1, SIMC1, SLC20A2, SLC23A2, SLC25A43, SLC26A2, SLC30A4, SLC31A2, SLC35E1, SLC35F5, SLC39A14, SLC39A8, SLC7A5, SLC7A8
Column: 41597_2026_7824_MOESM3_ESM.xlsx-16h-Unnamed_14

Genes (1168): AAGAB, AARS2, AASDHPPT, ABCA5, ABCA9, ABCB6, ABCC1, ABHD10, ABHD17A, ABHD18, ABHD8, ABI2, ABI3BP, ACAA2, ACAD11, ACADL, ACADM, ACADS, ACADSB, ACADVL, ACBD4, ACCS, ACE, ACKR2, ACO2, ACOT11, ACP6, ACSF2, ACSF3, ACSL1, ACSL3, ACSS2, ACSS3, ACTA2, ACTG2, ACTN2, ACTR1B, ADA, ADAM23, ADAMTS12, ADAMTS2, ADAMTSL2, ADAMTSL3, ADAMTSL5, ADCY5, ADD3, ADGRD1, ADGRL4, ADIPOQ, ADIPOR2, ADSL, AGA, AGAP2, AGPAT1, AGPAT5, AGRN, AGT, AHCYL2, AHI1, AIF1L, AIFM1, AJUBA, AK3, AKAP1, AKAP9, AKR1B1, AKR7A2, AKT2, AKTIP, ALAD, ALAS1, ALDH5A1, ALDH6A1, ALG12, ALS2CL, AMIGO1, AMN1, AMZ2, ANAPC13, ANAPC16, ANGPT1, ANKRD24, ANKRD39, ANKRD40, ANKRD46, ANKRD54, ANTXR1, ANXA4, APBB2, APEH, APH1B, APLF, APLP1, APOE, APOOL, APP, AQP4, ARHGAP24, ARHGEF10L, ARHGEF26, ARL14EP, ARMCX2, ARMCX3, ARMCX5, ARMCX6, ARPP21, ARSA, ART1, ART4, ARVCF, AS3MT, ASB11, ASB12, ASB13, ASCC1, ASF1A, ASPA, ASPN, ASPSCR1, ASS1, ATG10, ATG4C, ATP1B1, ATP2A2, ATP5F1A, ATP5F1D, ATP5IF1, ATP5MC3, ATP5PB, ATP5PF, ATPAF2, ATRNL1, ATRX, ATXN7L2, AUH, AURKB, AUTS2, AVPI1, AXIN2, B3GALNT2, BABAM2, BANF1, BARX2, BCAT2, BCKDHB, BCS1L, BDH1, BLVRA, BLZF1, BMP2, BMP5, BMP6, BMPR1A, BRD3, BRI3, BTBD1, BTNL9, C1QBP, CACNA1H, CADM3, CALCRL, CALD1, CALHM5, CALM3, CAMK2B, CAMK2G, CAND2, CAP2, CAPN6, CAPN7, CAPRIN2, CARD19, CARF, CARNMT1, CASD1, CASKIN2, CASQ2, CASTOR1, CAT, CATSPER2, CATSPER4, CAV1, CBFA2T3, CBR4, CCDC102A, CCDC141, CCDC39, CCDC61, CCDC66, CCDC8, CCDC80, CCDC92, CCDC9B, CCL21, CCM2L, CCNF, CCNG1, CCNH, CCPG1, CD200, CD302, CD320, CD34, CDADC1, CDC123, CDC37L1, CDC42EP3, CDC7, CDH15, CDK19, CDKN1C, CDO1, CEP78, CEP83, CERS5, CFD, CFL2, CH25H, CHAC1, CHCHD3, CHCHD6, CHP2, CHPT1, CHRDL1, CHST7, CIAO2A, CIAO3, CIDEC, CILP, CIPC, CIT, CKM, CLASP2, CLCC1, CLCN4, CLDN1, CLEC14A, CLIC5, CLIP4, CLSTN1, CNN1, CNTROB, COA7, COBLL1, COL15A1, COL16A1, COL1A2, COL28A1, COL3A1, COL6A1, COLEC12, COLGALT2, COMMD1, COMMD3, COMTD1, COPS5, COPZ2, COQ10A, COQ4, COQ6, COQ8A, COQ9, CORO2B, COX10, COX4I1, COX5B, COX6A2, COX7A2, COXFA4, COXFA4L2, CPEB3, CPED1, CPT1B, CPT2, CPXM2, CREBL2, CRISPLD2, CRLS1, CROT, CRYBG3, CRYZ, CS, CST3, CSTF2T, CTF1, CTH, CTIF, CTSF, CUEDC1, CUL4A, CUL5, CWC15, CXCL9, CXXC5, CYB5R1, CYP2U1, DAAM2, DAB2IP, DAGLA, DALRD3, DAPK2, DARS2, DBI, DBP, DBT, DCAKD, DCLRE1A, DCN, DDAH2, DDHD2, DDIT4L, DDN, DDX17, DECR1, DELE1, DENND4B, DENND6B, DES, DGAT1, DHRS3, DHRS4, DHRS7, DHRS7B, DIDO1, DKK2, DKK3, DLAT, DLC1, DLD, DLST, DMWD, DNAAF5, DNAJA3, DNAJB1, DNAJB4, DNAJB5, DNAJC19, DNAJC28, DOCK6, DOK7, DPP4, DPT, DPY19L3, DPYSL2, DSEL, DSTN, DTNA, DTYMK, DUSP19, DUSP23, DUSP8, DVL1, DYNC2LI1, DZIP3, EBAG9, EBF1, EBF2, EBF3, ECH1, ECHDC1, ECHDC3, ECHS1, ECM2, ECSIT, EEPD1, EFCAB7, EGFL8, EGFLAM, EHHADH, EIF4EBP2, ELN, ELP1, EMC2, EMC7, ENAH, ENDOG, ENDOV, ENPEP, ENPP4, ENTPD5, EOGT, EPAS1, EPDR1, EPHA2, EPHB3, EPHX2, EPN1, EPN2, ERAP1, ERGIC2, ERI3, ERMP1, ESAM, ESD, ESRRA, ESRRG, ETAA1, ETFA, ETFB, ETFDH, ETFRF1, ETV4, EVA1B, EVI5L, EXTL1, EYA1, F8, FAAH, FABP3, FABP4, FADS2, FAH, FAM149B1, FAM162A, FAM184B, FAM3A, FAM53A, FBLN2, FBLN5, FBLN7, FBXL15, FBXL7, FBXO40, FBXO46, FBXW4, FBXW8, FCGRT, FDX1, FECH, FEM1A, FEM1C, FERMT2, FEZ2, FGFR1OP2, FGFRL1, FGGY, FH, FHL5, FIBP, FILIP1, FILIP1L, FITM1, FIZ1, FKBP3, FMC1, FMO2, FMOD, FOXO6, FOXRED1, FOXS1, FPGS, FPGT, FRA10AC1, FRMD6, FRZB, FST, FSTL1, FUNDC2, FXN, FXR1, FXR2, FZD1, FZD10, G0S2, G3BP2, GALM, GALNT11, GALNT16, GAS6, GATA2, GATB, GBF1, GCDH, GCHFR, GDE1, GEM, GFM1, GFM2, GHITM, GHR, GIN1, GLB1L, GLRX5, GLT8D2, GNAI1, GNB1L, GNB5, GNPAT, GOLIM4, GOT2, GPAM, GPC1, GPC3, GPIHBP1, GPX8, GRAMD4, GRHPR, GSN, GSTK1, GSTO1, GSTZ1, GTF2IRD1, GTPBP10, GUCY1A1, GUCY1A2, GUCY1B1, GULP1, GYG1, GYPC, HABP4, HACL1, HADH, HADHA, HADHB, HBS1L, HDAC10, HDDC3, HDHD2, HDHD5, HES1, HEXD, HEY1, HEYL, HGF, HIBADH, HIBCH, HIGD1A, HIGD2A, HIKESHI, HLTF, HLX, HMCN1, HNRNPLL, HOMER1, HOMER2, HOOK2, HOXB7, HSBP1, HSCB, HSD17B12, HSD17B4, HSD17B8, HSDL2, HSF2, HSPA12A, HVCN1, HYAL1, HYI, IBA57, IBTK, ICA1, ID3, ID4, IDH1, IDH2, IDH3A, IDH3B, IDH3G, IDUA, IFIH1, IFT140, IFT46, IFT81, IGDCC4, IGF1, IGFBP5, IGFBP7, IKZF2, IMMT, IMPA1, ING2, INPP5B, INSYN1, IPO13, IQCB1, IQGAP3, IQSEC1, IRF2BP2, IRX3, ISCA2, ISCU, ISYNA1, ITFG1, ITGA2B, ITGAV, ITGB6, ITGBL1, ITIH4, ITM2B, ITPRIPL1, IVD, IVNS1ABP, JAG1, JAM2, JCHAIN, JPH1, JSRP1, KANK1, KANK3, KANSL1L, KATNB1, KBTBD4, KCNE4, KCNJ2, KCNMA1, KCNQ4, KCTD15, KGD4, KHK, KIF21A, KIFAP3, KIFC3, KLF15, KLHDC3, KLHDC8B, KLHL23, KLHL24, KLHL25, KLHL28, KLHL34, KLHL7, KPNA5, KRCC1, KREMEN1, KRT80, L1CAM, LACTB2, LAD1, LAMA4, LAMB1, LAMC2, LANCL1, LAPTM4B, LARP1B, LARS2, LDLRAD4, LGALS1, LGALSL, LHFPL6, LHPP, LIAS, LIFR, LIPE, LIX1L, LMCD1, LMF1, LNPEP, LNX1, LONP2, LPCAT3, LPL, LRIG1, LRIG3, LRP11, LRP3, LRP5, LRRC17, LRRC20, LRRC45, LRRC47, LRRFIP2, LSM3, LSMEM1, LTBP4, LUC7L3, LVRN, LYPLAL1, LYRM1, LYSMD1, MAGEH1, MAGIX, MALSU1, MALT1, MAMSTR, MAOB, MAP1LC3A, MAP2K1, MAP3K10, MAP4K3, MAPK12, MAPK8IP3, MAPT, MARK1, MASP1, MAST2, MATN2, MAVS, MBD5, MBIP, MBLAC2, MBNL1, MCC, MCCC1, MCCC2, MCEE, MCF2L, MCRIP2, MDH2, MDK, ME3, MECOM, MEF2C, MEGF8, MEGF9, MEMO1, MEOX2, METAP1D, METTL18, METTL22, METTL4, MEX3B, MFAP2, MFAP3L, MFAP5, MFF, MFGE8, MFN1, MFN2, MGME1, MGP, MGST2, MGST3, MIB2, MIEF2, MIGA1, MIGA2, MINDY2, MIPEP, MIPOL1, MITF, MKKS, MLYCD, MMD, MME, MMP15, MMP16, MMP28, MMRN1, MN1, MNAT1, MPC2, MPI, MPND, MPP7, MPZL1, MRAS, MRC2, MRPL12, MRPL13, MRPL16, MRPL18, MRPL27, MRPL33, MRPL36, MRPL37, MRPL39, MRPL44, MRPL45, MRPL47, MRPL48, MRPL51, MRPL57, MRPS11, MRPS12, MRPS14, MRPS15, MRPS18A, MRPS18C, MRPS21, MRPS24, MRPS26, MRPS28, MRPS30, MRPS9, MRS2, MSI2, MSRB2, MTERF1, MTERF2, MTFMT, MTFR1L, MTG1, MTMR11, MTO1, MTR, MUS81, MVB12A, MVD, MXRA8, MYADML2, MYCT1, MYEF2, MYH7, MYL2, MYL3, MYLK, MYOD1, MYOM3, MYORG, MYOZ1, MYOZ2, N4BP2, N4BP2L1, NAA20, NAA35, NAPEPLD, NAPG, NARS2, NCAPD2, NCEH1, NCKAP5L, NDN, NDRG2, NDRG4, NDST1, NDUFA13, NDUFA5, NDUFA6, NDUFA8, NDUFA9, NDUFAB1, NDUFAF1, NDUFAF7, NDUFB10, NDUFB11, NDUFB2, NDUFB4, NDUFB6, NDUFS1, NDUFS2, NDUFS3, NDUFS5, NDUFS8, NDUFV1, NDUFV2, NEBL, NEIL1, NENF, NEO1, NEURL1B, NEURL2, NEXN, NFAT5, NFIB, NFU1, NICN1, NID1, NID2, NIPSNAP2, NIT2, NME6, NME7, NMNAT3, NNT, NOL3, NOSTRIN, NOTCH3, NOVA1, NOX4, NPHP4, NPR2, NPRL3, NPY1R, NR2F6, NR3C2, NR4A2, NRAP, NRXN1, NSMCE1, NT5C2, NT5C3A, NT5DC1, NT5M, NTN4, NTPCR, NTRK2, NUBPL, NUDT12, NUDT13, NUDT16, NUDT19, NUDT2, NUDT7, NXN, OAZ2, OBSL1, ODF2L, OGN, OLFML2A, OLFML2B, OMA1, OPLAH, ORAI1, ORMDL3, OSBPL11, OSBPL1A, OSR1, OXA1L, OXLD1, OXNAD1, OXR1, OXSM, P3H2, PAIP1, PAK1, PALMD, PAM16, PANK1, PANK4, PARD3B, PARP1, PARP2, PARP3, PARVB, PATJ, PBK, PBX1, PCCA, PCK1, PCMT1, PCYOX1, PCYT2, PDCD1LG2, PDE1A, PDE2A, PDE3A, PDE4DIP, PDE5A, PDE7A, PDGFB, PDGFRL, PDHA1, PDHB, PDHX, PDK1, PDK2, PDLIM1, PDLIM5, PDP1, PDPR, PDSS1, PDSS2, PEG3, PEX1, PEX11A, PEX3, PGM5, PGP, PHACTR2, PHB2, PHF1, PHGDH, PHLDB2, PHOSPHO2, PHTF2, PI15, PI16, PID1, PIGK, PIGQ, PINK1, PITX1, PITX3, PJA1, PKD1, PKIA, PKIB, PKNOX2, PLA1A, PLA2G6, PLAC9, PLCD3, PLCG1, PLCL2, PLEKHG2, PLEKHH2, PLIN1, PLPP7, PLSCR3, PLTP, PLXDC1, PMP2, PMPCB, PMS1, PNISR, PNMT, POLDIP2, POLH, POLQ, POLR3H, POMGNT1, POMT1, POR, POSTN, PPA2, PPARA, PPFIA4, PPIC, PPM1K, PPP1CC, PPP1R14A, PPP1R3A, PPP1R3B, PPP1R3D, PPP3CA, PPP3CB, PPP6R2, PPTC7, PRADC1, PRDX2, PRDX3, PRELID2, PRELP, PRICKLE1, PRKACA, PRKACB, PRKAG1, PRKAR2B, PRKCE, PRKDC, PRKRA, PRMT9, PROM1, PROS1, PROSER2, PROX1, PRPF40B, PRR12, PRRX1, PSIP1, PSMG4, PSPH, PTCD2, PTDSS1, PTDSS2, PTGES2, PTGR1, PTN, PTOV1, PTP4A3, PTPMT1, PTPRG, PTS, PWWP2B, QDPR, RAB10, RAB28, RABAC1, RADIL, RAPGEF3, RASIP1, RASL11A, RAVER2, RBFOX2, RBKS, RBL2, RBM38, RBMS2, RCBTB2, RCSD1, RECK, REM1, REPIN1, REX1BD, RFNG, RFTN2, RFX5, RFX7, RGCC, RGMB, RGS3, RGS5, RHBDD2, RHBDD3, RHOF, RIDA, RIPOR2, RITA1, RMND5B, RNASEH2A, RNF123, RNF125, RNF128, RNF207, RNF7, RNFT1, RNPC3, ROCK2, RPAIN, RPRD1A, RRM2B, RSAD2, RSPO3, RTN4, RTRAF, RTTN, RUBCNL, RWDD1, RWDD3, SAMM50, SAT2, SBK1, SCAPER, SCARF1, SCCPDH, SCMH1, SCN1B, SCOC, SCP2, SCRN3, SDHB, SDHC, SEC14L5, SEL1L3, SELENOP, SEMA3C, SEMA3G, SEMA4C, SEMA6D, SENP7, SERHL2, SETBP1, SFRP4, SGCA, SGCD, SGO2, SH2B1, SH3D19, SHANK3, SHLD2, SHOX2, SHROOM4, SIK2, SIRT2, SIRT3, SIRT5, SIX4, SIX5, SLC18B1, SLC19A1, SLC19A2, SLC1A3, SLC22A17, SLC22A3, SLC25A1, SLC25A12, SLC25A13, SLC25A20, SLC25A23, SLC25A25, SLC25A26, SLC25A27, SLC25A29, SLC25A3, SLC25A42, SLC27A1, SLC35A4, SLC35E4, SLC38A2, SLC38A4, SLC39A10, SLC46A3, SLC47A1, SLC4A3, SLC4A4, SLC4A7, SLC7A2, VMA22
Column: 41597_2026_7824_MOESM3_ESM.xlsx-20h-Table_S3_Lists_of_differentially_expressed_genes_DEGs_at_each_time_point_versus_uninjured_control_for_rat_and_pig_separately

Genes (808): AAAS, ABCA3, ABCE1, ABHD17C, ABI1, ABL2, ABT1, ACBD3, ACER3, ACLY, ACP2, ACP5, ACSL5, ACTG1, ACTL6A, ACTN1, ACTR1A, ACVR1B, ACVRL1, ADAM17, ADAP2, ADCY7, ADGRE5, ADORA1, AEN, AKAP12, AKNA, AKR1A1, ALDH18A1, ALG3, ALYREF, AMD1, AMMECR1L, AMPD2, ANGPT2, ANKFY1, ANKLE2, ANKRD10, ANKRD49, ANO6, ANXA1, ANXA11, ANXA5, ANXA6, AP1S1, AP2M1, AP4B1, APAF1, APH1A, API5, ARC, ARCN1, ARF6, ARHGAP1, ARHGAP21, ARHGAP26, ARHGAP4, ARHGAP6, ARHGDIB, ARHGEF18, ARHGEF7, ARID5B, ARL10, ARL6IP6, ARL8A, ARNT, ARPC2, ARPC4, ASAP1, ASRGL1, ASXL1, ATAD3A, ATF6B, ATOH8, ATP10D, ATP11C, ATP13A1, ATP13A2, ATP1A1, ATP2A3, ATP2B1, ATP2B4, ATP6AP2, ATP6V1B2, ATP8B2, ATXN1, ATXN7L3, AVL9, AVPR1A, B4GALT1, BACH2, BANK1, BCAR1, BCL10, BCORL1, BEND3, BICD2, BIN3, BIRC3, BMS1, BRD4, BRD8, BRIX1, BRMS1, BROX, BST2, BTG1, BZW1, BZW2, C2CD2, C2CD2L, CABLES2, CALU, CAMKK1, CAMSAP2, CAP1, CAPN1, CARHSP1, CASP1, CASP3, CASP8, CASP9, CAVIN4, CBFB, CBR3, CCAR2, CCDC134, CCDC167, CCDC174, CCDC71, CCDC77, CCL19, CCNK, CCT2, CCT5, CCT8, CD164, CD22, CD276, CD37, CD48, CD86, CD9, CDC14A, CDC25B, CDC42EP2, CDC42EP4, CDCA7, CDH2, CDK4, CDK6, CDK7, CEMIP, CEMIP2, CENPU, CEP164, CEP76, CFP, CHAF1A, CHAF1B, CHEK2, CHMP1A, CHRNA1, CHST2, CHSY1, CHTF18, CIAO2B, CIC, CIP2A, CLCN5, CLN3, CLP1, CLTC, CMTM3, CMTR2, CNDP2, COLGALT1, COP1, COPA, CPD, CPM, CPSF4, CPSF7, CREB3L2, CRTC2, CRYL1, CSNK1A1, CSNK2A2, CSTF1, CTNNA1, CTNNBL1, CTNS, CTPS1, CTRC, CTSA, CTSC, CTSH, CTTN, CTTNBP2NL, CYB561D1, CYB5B, CYBC1, CYFIP2, CYP1B1, CYP7B1, DAGLB, DBNL, DCAF12, DCAF13, DCLRE1B, DCTN4, DCTPP1, DDOST, DDX20, DDX23, DDX39A, DDX3X, DDX46, DEDD, DEGS1, DEK, DEPP1, DERA, DERL2, DGKD, DHX38, DHX58, DHX8, DHX9, DKC1, DLGAP4, DOCK11, DOCK7, DOK1, DOK4, DONSON, DOP1B, DPAGT1, DPH2, DPP3, DPY19L1, DPYSL3, DRAM2, DTD2, DUSP4, E2F4, ECM1, EDC3, EDEM3, EEIG1, EFL1, EFTUD2, EIF1AD, EIF2AK2, EIF2AK3, EIF2B5, EIF2S1, EIF3A, EIF4A3, EIF4G1, EIF4G2, EIF6, ELF1, ELL, ELL2, EML3, EMP2, ENOPH1, ENTREP3, EPG5, ERC1, ERCC6, ERI1, ERRFI1, ESYT1, ETS2, ETV5, ETV6, EVI5, EXOC8, EXOSC10, EXOSC2, EXOSC5, EXT2, EXTL3, EZH2, FAM111A, FAM13A, FAM168B, FAM177A1, FAM20A, FAM20B, FAM91A1, FANCD2, FARSA, FBXL3, FBXO28, FBXO4, FEN1, FICD, FLOT2, FMNL1, FNIP2, FOXK1, FRMD8, FUS, FYCO1, FZD7, G3BP1, GAB1, GAB2, GAK, GALK2, GALNT15, GALNT18, GATAD2A, GBA1, GCC1, GCN1, GEMIN5, GFAP, GFOD1, GFPT2, GHDC, GIMAP4, GIMAP6, GIMAP8, GINS1, GINS4, GIPC1, GLA, GLE1, GLIS3, GLS, GMEB1, GMFB, GNA13, GNAI2, GNL1, GNL3, GNPTAB, GOLGA5, GOLGB1, GOLT1B, GPATCH3, GPATCH4, GPR107, GPR183, GPRC5C, GPX1, GRB10, GRK6, GRN, GSDMD, GTF2F1, GTF2H1, GTF3C6, GTPBP3, GTPBP4, HACD4, HBP1, HDGF, HECA, HELB, HERPUD1, HERPUD2, HHATL, HIF1A, HIP1, HIPK1, HK2, HM13, HMGB2, HMOX2, HNRNPA1, HNRNPA3, HNRNPD, HNRNPF, HNRNPH2, HOXC10, HPCAL1, HS6ST1, HSD17B7, HSDL1, HSP90AB1, HSPA13, ICAM2, ID2, IFI35, IFNAR1, IFNGR1, IFNGR2, IGF1R, IGFBP2, IGFBP4, IKBKB, IL13RA2, IL1RAP, IL27RA, IL33, ILF2, ILF3, IMPDH1, INCENP, INIP, INTS5, IPMK, IQGAP1, IRAK2, IRAK4, IST1, ITGA4, ITGB8, JAK1, KAT2A, KAT5, KCNN3, KCNQ1, KDELR2, KDM1B, KDM3A, KDSR, KHDRBS3, KHNYN, KHSRP, KIF2C, KIF3B, KIRREL1, KLF9, KLHL21, KLHL30, KLHL38, KMO, KMT5A, KRI1, L3MBTL2, LASP1, LGALS8, LHX6, LIG1, LIMK2, LIPA, LLPH, LMNB1, LMNB2, LMO7, LNX2, LPCAT1, LPIN2, LPP, LPXN, LRP10, LRRC32, LRRC8C, LRRC8D, LTBP1, LTBR, LY86, LYAR, LYPLA2, LZTR1, M6PR, MACF1, MAN1A1, MAP3K1, MAP3K14, MAP3K5, MAP3K8, MAP4K1, MAP4K4, MAPK3, MAPRE1, MARCO, MARF1, MAST3, MAST4, MAX, MBD2, MCM10, MCM2, MCM4, MCM7, MCMBP, MCRS1, MCUB, MCUR1, MEDAG, MERTK, MET, MFSD12, MGAT2, MICAL1, MICALL2, MID1IP1, MINK1, MLLT6, MNT, MOB1A, MON1B, MORN4, MPDU1, MREG, MRTO4, MSH6, MTA2, MTHFD1L, MTMR6, MTPN, MTSS1, MYBL2, MYO1C, MYO1E, MYO9A, MYO9B, NACC1, NADK, NAGA, NAGK, NAGPA, NAMPT, NAT10, NAV1, NCBP1, NCF1, NCK2, NCKIPSD, NCOA2, NDC1, NDRG1, NECAP2, NECTIN1, NECTIN3, NEDD4L, NES, NFIC, NFKB2, NFKBID, NFRKB, NIPA1, NKAIN1, NLE1, NMT1, NOC2L, NOC4L, NOCT, NOL10, NOL4L, NOL6, NOL9, NOP58, NOP9, NOTCH2, NPC2, NPL, NRP2, NRROS, NSUN2, NT5C, NTN1, NUAK1, NUCLEOLIN, NUDT1, NUFIP1, NUP107, NUP153, NUP160, NUP188, NUP205, NUP210, NVL, NXT2, ODC1, ODF2, ORAI3, ORMDL2, OSBPL5, OSTM1, OTUB1, P2RY12, P2RY2, P3H1, PACSIN3, PAF1, PAFAH1B3, PAICS, PANX1, PAPSS1, PARN, PARP12, PCGF6, PCK2, PCSK6, PDCD11, PDCD4, PDCD6, PDXK, PES1, PEX16, PFKFB3, PFKP, PGM2, PGS1, PHC2, PHF13, PHF5A, PHLDB1, PIAS3, PIGV, PIGW, PIK3CB, PIK3CD, PITPNB, PITPNM3, PKNOX1, PLAGL1, PLAGL2, PLAU, PLCB2, PLD2, PLEK, PLEKHA8, PLEKHO1, PLOD3, PLXNC1, PMS2, PNO1, POC1A, POLE, POLR1A, POLR1C, POLR3D, POLR3E, POMT2, PPFIBP2, PPIB, PPL, PPM1F, PPM1G, PPM1H, PPM1M, PPP1R15B, PPP1R16B, PPP1R21, PPP2R1B, PPP4R1, PRDX1, PREX1, PRIM2, PRKCB, PRKCD, PRKX, PRMT5, PRPF19, PRPF38A, PRR14L, PSEN1, PSMB10, PSMB8, PSMB9, PSMC1, PSMD10, PTBP2, PTBP3, PTGER4, PTGS2, PTK2B, PTK7, PTPN12, PTPN2, PTPRJ, PUS3, PUS7L, PXDN, PYCR1, PYGO1, QTRT1, RAB15, RAB26, RAB35, RAB3D, RAB3IL1, RAB43, RAB7B, RAB8A, RAB8B, RACGAP1, RAD9A, RAE1, RAI14, RALGPS2, RANBP2, RANBP9, RAP1B, RAP2A, RAP2B, RARRES1, RASA2, RASGEF1B, RASGRP4, RASSF4, RBM15B, RBM18, RBM22, RBMS1, RBMX2, RCC1, RCN3, RENBP, REPS1, RETREG2, RETREG3, REXO1, REXO4, RFC4, RFWD3, RGS10, RGS16, RGS18, RHOA, RIOK1, RIPK1, RIPOR1, RNF216, RNF40, RNF41, RNF6, RP2, RPF2, RPL22, RPL3, RPS6KA4, RPUSD4, RRBP1, RRN3, RRP1, RRP1B, RRP7A, RRP8, RTCB, RUFY3, RUVBL1, RXRB, S100A10, SAMD4B, SAP30BP, SASH1, SBDS, SCAMP2, SCARA3, SDC2, SEC11A, SEC14L1, SEC24D, SEC61B, SEL1L, SELENOS, SEPSECS, SERTAD3, SESN2, SETD1A, SETDB2, SF3B2, SF3B3, SF3B4, SFMBT1, SFPQ, SFXN3, SGF29, SH3GL1, SH3GLB1, SHISA5, SHKBP1, SHMT2, SHTN1, SIGLEC1, SIGMAR1, SIN3A, SINHCAF, SIRT7, SKIC2, SLC12A4, SLC12A9, SLC16A14, SLC20A1, SLC22A23, SLC23A2, SLC25A28, SLC25A45, SLC25A5, SLC2A5, SLC2A8, SLC30A6, SLC31A2, SLC35C1, SLC35F6, SLC35G1, SLC35H1, SLC36A1, SLC38A6, SLC38A7, SLC43A2, SLC43A3, SLC45A4, SLC49A3, SLC50A1, SLC5A6, SLC6A8, SLC8A1
Column: 41597_2026_7824_MOESM3_ESM.xlsx-20h-Unnamed_2

Paper: PMC13748583 (part 4 of 6)
